Paper: PMC10798641
Gene lists read by software from the paper's tables and supplementary files (Rummagene). Names were converted to human gene symbols, whatever the organism studied; row order is not kept.

Column: pntd.0011892.s002.xlsx-Table_B-Table_B_List_of_DEGs_detected_by_meta-analysis
Genes (704): CDC123 PPP4C BLVRB STAM PLIN3 OSTF1 RPL30 UBA3 EIF4E2 TNIP1 HNRNPD TFRC NARS1 STARD7 PUM2 MSMO1 PDHA1 CD14 HNRNPUL1 CST7 BTN3A3 ID1 GLIPR1 NR1H3 PXDC1 XPO1 PRKCD IRF5 FAM32A SF3A1 PLIN2 NRP2 ATP6V0B SOD1 PSMD3 TGFBR2 IGBP1 JUN KCTD20 SLC20A1 IQGAP1 TRAF1 AIFM1 TANK PPP2R5C MAP2K3 VAV1 CYC1 TADA3 MAPKAP1 ITGAM IL1B COX6B1 CD1E POLR2E CCT7 NUTF2 MAEA SYK FCGRT CTBP1 BCKDK APEX1 TPP2 DNMT1 SUPT20H GNPAT CD81 TYK2 PFN1 LGALS1 PEPD GNS H2AZ2 CTSC TALDO1 PON2 CRTAP LIPA ATP1A1 CD83 ST6GAL1 GSTP1 CNOT8 PSMC5 SLC16A6 RGS19 VCL NSL1 SETD3 TMED2 IDH3B CTCF CD151 ILF2 SERINC3 EIF3D HEXB SEC24B DRAP1 TNFAIP3 POLR2B UQCRC1 HIPK1 PLOD1 YY1 SUMO3 DDX1 YARS1 CSK EZR STAT4 SERINC1 CTSA UBA7 RAC2 CMKLR1 PLP2 BNIP2 TMT1A TKT IQGAP2 SFXN3 COPS2 PRPS2 ACTN4 GTF2A2 ATF6 PSMD7 NDUFS5 USP4 POLR2G MAPKAPK5 TM9SF4 CPD MAPKAPK3 FMNL1 BCAP31 FGL2 CKAP5 MBD4 RPS11 SSR1 TMEM147 GUSB TIMP1 RAP1A NDUFV1 SEC13 PRKAG1 CAPZB COX7A2L ERH DAB2 ENG KDM3B ETS2 CLTC H2AC6 AP2M1 PHB1 RRAS PSMB6 PSMG1 IDH2 PI4KB ARAF BUB3 ZMIZ1 TGOLN2 ADD1 CDC16 RELB WAPL CD33 CD48 SRSF6 COPS7A CD37 PFKL NUBP1 F13A1 TUFM FURIN LBR GLOD4 RPL31 HDAC1 UBE2G1 LMAN2 CSNK1D MAPK3 PSMB4 MARCKSL1 CEBPB SERPINB6 LTBR PRKACA SLC25A11 RTCB MPP1 RARS1 CTBS LITAF COPS6 LCP2 AKT1 GNA15 RBM5 FARSA RUNX3 GNAI2 FAF2 RGL1 KLHDC3 BHLHE40 MLF2 CPNE3 DIAPH1 SLC11A2 SKAP2 UGCG ISG15 BABAM2 IARS2 NUDC GAS6 ITM2B GNB2 TRA2B DCAF7 ZEB2 TLN1 LARP1 EIF3M STAT6 ACADM DLGAP4 CXCR4 TXN2 CHMP2A PARK7 SGTA STK10 MARS1 RNASE1 RANBP9 FBP1 AKR1A1 ACADVL RNPEP MINK1 CDK2AP1 CAPN1 SNRPA WAS ATP5MC1 STAU1 RPS20 SETX COX5A TRIM38 YWHAQ TRIB1 PRDX6 MAPK9 PDIA4 AARS1 TLE5 SWAP70 PKN1 CLDND1 PLD3 DNAJC13 LPCAT3 KDELR1 LRPAP1 TOR1A RAB2A PCBD1 ACLY SELENOF GNAI3 PPP6C RTCA ABCF3 PLXND1 GALC B4GALT3 CREBL2 SLC35B1 PFDN5 RAB14 LAMP1 TMEM87A XPNPEP1 PPP2R1A ZMPSTE24 VCP RASSF2 EPB41L3 DECR1 BTN3A2 SRM TCN2 FIBP HPS5 CDC25B ZYX IRF1 CFL1 PCK2 COPS3 HTRA2 ARL6IP5 PIK3R1 LAPTM5 WIPI2 TRAPPC3 MAN2A1 ZFP36 NFKBIA G0S2 TGIF1 EEF2 LRPPRC SQSTM1 RETREG3 SNX1 UQCRQ PRDX3 SEPTIN2 NDUFS2 GYG1 CCDC6 SLCO2B1 CNPPD1 IFI16 ARSB EBP RNF11 CASC3 ACP1 ZNF384 DNM2 PITRM1 SLC36A1 PSMC3 UBE2G2 MTDH RNASE6 ABHD2 NDUFS8 CLTB CASP7 CREB3L2 VPS72 GLB1 IMP4 FNBP1 FLII RPL35 CIRBP CDK9 CELF1 HSD17B4 RPL27A NFIC PIK3CG BUD31 CXCL8 ILF3 SARAF DDB2 MFN2 EIF3H HGS ARF5 SLC2A3 PPP1CA CHTOP EXOSC10 RB1 GNAS SNAP23 NCSTN PRRC1 ESYT1 AOAH MGLL MPV17 GTF3C2 CSNK1G2 GDE1 SEC14L1 BLVRA EIF3K BIRC3 CCT4 EPRS1 TTC1 PTPN18 RAD23A PRCP FLI1 CSE1L CAT CNIH1 CSTB STT3A MAPK13 TMED10 TBC1D22A TOR1AIP1 AMFR UBE2A VIM CYBB OXA1L ALDH9A1 RHOG RGS1 ADCY7 LMO2 NIPSNAP2 BTN3A1 MYL12A RPL11 USP12 NISCH FGR ATP5PD SNX3 CLEC2B PSMB7 MGST2 MNDA SEC62 CLEC10A PLPBP ETHE1 ATP5MJ TMEM109 HAGH H2AZ1 ATP6V1A HDAC3 MR1 ADM EIF3G OS9 TAX1BP1 BTF3 SMARCC1 UBAC1 SF3B4 FCER1G TBXAS1 RPN2 PTPN6 PTDSS1 TLR2 MAPKAPK2 SRSF5 NDUFA1 ADNP GBF1 NDUFA2 NAAA SAT1 CCNI CASP2 GALNT1 DDB1 NCKAP1L ACIN1 GLT8D1 ARPC1B DNAJC7 DUSP5 NR4A3 DEDD HCFC1 STARD3 P2RX4 ACSL4 RGS10 NDUFB5 SARS1 SYNGR2 CEBPG SNRPC DAZAP2 CCT3 OGDH COX6C DR1 OPTN RSU1 MBNL1 BST2 YWHAB ARHGDIA GOT2 DCTN3 STAB1 TUBG1 TYROBP COMT TRIM14 HDLBP HDGF ACTR1A EXT2 PDE6D DENND5A EIF4A3 MGST3 UPP1 PLAUR DVL3 TMX4 POLR2K SPP1 GLG1 TM9SF2 P2RX7 ALG8 PSME1 TPST2 NUMA1 SDHB NCF2 SRGN MAP3K7 VPS39 DICER1 EIF4EBP2 ARHGDIB FUCA1 PCNA HSD17B10 CIB1 YIPF3 APLP2 PRKCSH POLR2H DCTN2 FLOT2 CAPNS1 ATP5PF QPCT RAB5B CSNK2A2 PNRC1 COPB2 ITGA5 FN1 NDRG1 RAF1 PPIF C1QB PHF3 PPIB SLC61A1 ALOX5AP ODC1 IMPDH2 ATF3 PFKFB3 UROD COPS5 IL10RA IFIT3 SOS2 GRB2 CIAO1 SEC23IP SAMHD1 GLO1 PLOD3 RAB32 COX5B FIG4 ARID1A CIZ1 PIP4K2A RHOQ UGP2 MAPK1 DPF2 TMEM59 BECN1 CHD4 TCF12 BIRC2 TNFAIP6 PSMD10 ARHGEF6 GRSF1 MKRN1 TGFBI ATP6AP1 LGALS3 IL1RN IDH3G CNOT2 SSR4 SERP1 TMBIM6 TACC1 EIF1B PPP1CC ISCU PLTP TMCO1 GALNT2 COPA TSPAN31 GRHPR ELMO1 STX11 SSR2 EPB41L2 BID LAPTM4A TGFBR1 AFF1 DNASE2 GAA DNPEP CITED2 ESD BSG PTTG1IP TNPO3 MEA1 EIF2AK1 PHF21A LRP1 PSME3 GARS1 GIT2 GORASP2 CANX NDUFS6 SIGLEC7 ATP6V0D1 GNPDA1 GSN SLC25A46 RPS14 SGPL1 RPS24 LTA4H FPR3 SLA SEPHS2 RXRA MTSS1 PTBP3 MKNK2 EIF3I PTBP1 TSPO PAPSS1 SGK1 TLR1 CHP1 AP2S1 QSOX1 LDHA PSMB2 C3AR1 EPS15 RIOK3 UCP2 CAMK1 LEPROTL1 GRN CLPTM1 PPP1R7 SHMT2 CD1C UBA1 SH3BP5 ATP6V1H MRPS11 ARRB2 ZNF217 EIF2S1 STK24 GMFG POP4 CD4 RNF114 NUP93 EIF3B GSS ILK MDH1 ANAPC5 TPD52L2 CDIPT

Column: pntd.0011892.s002.xlsx-Table_B-Unnamed_1
Genes (703): FMNL1 UBA7 NISCH IQGAP1 TPD52L2 ATP5PD DCAF7 HNRNPD NSL1 CTBS RAP1A ACADM BLVRB TTC1 PKN1 OS9 FCER1G ATP6AP1 PCK2 ABCF3 SGPL1 ATP1A1 TYK2 NUTF2 RGS19 CAT RASSF2 PRDX6 HDGF SELENOF CIRBP ATP6V1H SLA STK10 CEBPB IL10RA PTDSS1 ADNP STAU1 GNS IRF5 AFF1 RTCA CNOT8 SRSF6 EPS15 DNMT1 ABHD2 CTBP1 NDUFS5 PLD3 SLC20A1 LIPA CDC25B MBNL1 TFRC IRF1 GNAI3 TIMP1 GLO1 STAT4 SUPT20H NDUFS2 HSD17B10 EEF2 PPIF IGBP1 DNAJC13 SRM CNPPD1 GNAI2 HDLBP FPR3 TGFBI PPP4C MRPS11 PFN1 CDIPT UBAC1 WIPI2 QSOX1 RUNX3 PLPBP APEX1 NDUFA1 SWAP70 RNASE6 LARP1 FIBP LCP2 EXT2 POLR2K CKAP5 TOR1AIP1 CAPNS1 DDX1 NUP93 COPS6 SEPHS2 PSMD10 CD4 UBA1 TLN1 SOS2 PLIN3 CAPZB CD48 CD151 ODC1 SLC36A1 EIF3K ACIN1 RETREG3 SETD3 GLG1 SAMHD1 RGL1 FGL2 CLPTM1 GAS6 ADD1 COX6B1 FUCA1 PSMB4 RAB14 LRPAP1 NR4A3 UROD PSMB7 SOD1 DAZAP2 RGS1 CSNK1G2 GTF3C2 COPS3 ACSL4 PDE6D LMO2 BTN3A1 CDK2AP1 OSTF1 EIF1B CPNE3 EPB41L2 STAT6 GSS RHOG MINK1 LTA4H GARS1 ATP6V1A ARHGDIB CASP2 TOR1A LDHA PLP2 ATP6V0D1 WAS ISCU UQCRQ DNASE2 H2AZ2 ZMPSTE24 HNRNPUL1 ILF3 RANBP9 HDAC1 P2RX7 DECR1 TLR2 CAMK1 ARAF ST6GAL1 CTSC ACP1 SNAP23 AARS1 DNM2 SLCO2B1 ADCY7 CXCL8 EBP CDK9 PPP1CA NUDC ZNF217 GRSF1 STK24 TANK PEPD PFKFB3 SEC24B HIPK1 ARF5 SKAP2 STARD7 RAC2 TGFBR1 IQGAP2 RPS24 PLOD3 F13A1 CASP7 CAPN1 TRIM38 TMED10 NCSTN RRAS UGP2 BUD31 GUSB PPP1R7 SEC13 SQSTM1 BSG PITRM1 CYBB PHB1 PON2 XPNPEP1 TMBIM6 BIRC3 NDUFA2 GSTP1 TYROBP PSMB6 UQCRC1 PSMB2 HEXB SHMT2 COX6C FNBP1 PRKACA MR1 ITM2B ARL6IP5 VAV1 PTPN6 EXOSC10 CSNK2A2 PIK3CG RPS11 MSMO1 GNAS IFIT3 YWHAB ISG15 CREB3L2 PTBP3 TPST2 PAPSS1 CASC3 SSR2 MAPKAPK2 MKNK2 BTF3 BABAM2 PUM2 KDM3B VIM NUBP1 HGS VPS72 COPS5 NDUFV1 PRKCSH CDC16 SGTA IMP4 C3AR1 GALC MPP1 IDH2 UCP2 DVL3 CSNK1D TMEM87A GLOD4 NCF2 ELMO1 TRIM14 BLVRA PSME3 GYG1 AKR1A1 USP12 JUN UBE2A AP2S1 EIF3I CHD4 ACADVL BNIP2 SETX PLIN2 RPL11 ERH CTCF CST7 FBP1 CDC123 PRKCD CLTC FARSA KDELR1 MAPKAPK5 SLC11A2 POP4 PIK3R1 MGLL UBE2G1 MARCKSL1 TCN2 SF3B4 TLE5 PRCP CLTB STT3A LRP1 PLTP ILK TRAPPC3 VCL CCT3 CEBPG SYNGR2 PSMD7 ACTR1A CSE1L COX5B RAB5B RSU1 EIF2S1 BCKDK CFL1 MTDH GLIPR1 SNRPC NAAA NFIC DLGAP4 POLR2E STX11 GRB2 KCTD20 ILF2 PSME1 GIT2 PDIA4 IDH3G TXN2 HAGH OGDH FLI1 SSR1 CIB1 NDUFS6 TNFAIP6 SRSF5 SNRPA OXA1L NCKAP1L ACLY P2RX4 DICER1 DCTN3 RNF11 LAPTM4A CCNI HPS5 COPS2 BST2 PIP4K2A EIF3M SEC23IP MGST3 BUB3 DRAP1 PRRC1 CCDC6 TGOLN2 ALOX5AP BCAP31 ATP5PF CSK TUBG1 CD14 ZMIZ1 CD83 CD1E ENG PLAUR ZFP36 CANX RIOK3 RBM5 CREBL2 FGR ANAPC5 TM9SF4 GSN TMCO1 CYC1 RARS1 EIF3D ACTN4 DPF2 KLHDC3 MARS1 NARS1 DNPEP PFKL PPIB IDH3B B4GALT3 NFKBIA XPO1 NDRG1 COPS7A PRPS2 MPV17 SEC14L1 NDUFS8 APLP2 POLR2H UBA3 ALDH9A1 HSD17B4 IL1RN SEPTIN2 PARK7 CIAO1 SNX3 POLR2B PSMD3 PPP1CC HCFC1 CNIH1 EPRS1 TKT CLEC2B ZEB2 MAEA CD81 AIFM1 SSR4 ALG8 TPP2 RPL31 LGALS3 MAP3K7 NR1H3 TRAF1 FIG4 GNPDA1 RPL35 FAM32A COPB2 LRPPRC PSMC3 IFI16 TLR1 PHF21A CELF1 ATP5MC1 DNAJC7 FCGRT GNA15 ARID1A TCF12 PSMG1 TGIF1 RPL30 ARPC1B FLII TMX4 BECN1 TNPO3 SLC35B1 CXCR4 VPS39 EIF2AK1 PI4KB LMAN2 TBC1D22A IL1B TMT1A MLF2 PDHA1 ATP5MJ GTF2A2 EIF3G PPP2R1A MAPK3 MAPK1 ARRB2 RAD23A GALNT1 HTRA2 TAX1BP1 BIRC2 ETHE1 EPB41L3 SEC62 NUMA1 TADA3 CRTAP COMT EZR DAB2 EIF4E2 DIAPH1 PCBD1 PRDX3 PPP6C SLC25A46 BTN3A3 POLR2G AKT1 ATP6V0B TMEM109 PLXND1 EIF4EBP2 CLDND1 TMED2 PRKAG1 CNOT2 SDHB PFDN5 LGALS1 CITED2 EIF3B YIPF3 RHOQ SARAF PHF3 RAF1 TBXAS1 AP2M1 TACC1 GRN GLT8D1 SARS1 TNFAIP3 DR1 GBF1 SNX1 LPCAT3 MTSS1 STAB1 CCT7 SERP1 BTN3A2 BHLHE40 CSTB CD37 STARD3 MYL12A ARSB MAPK13 ETS2 ATF6 ZNF384 TRA2B VCP TUFM GLB1 SERINC1 LITAF MFN2 G0S2 H2AC6 RNASE1 CLEC10A CMKLR1 PCNA CD1C MAPKAPK3 YWHAQ CPD RAB32 MAPK9 TALDO1 FN1 RPL27A ITGA5 PTPN18 LAMP1 CTSA GORASP2 SMARCC1 PLOD1 PNRC1 NIPSNAP2 TSPAN31 OPTN SH3BP5 SLC16A6 LTBR RNPEP STAM GRHPR MAP2K3 MAN2A1 PSMC5 SGK1 TM9SF2 UPP1 FURIN ZYX ATF3 YARS1 COX7A2L TMEM59 AMFR PTBP1 DDB1 SAT1 SERINC3 RPS14 TNIP1 EIF3H C1QB LEPROTL1 RPN2 MKRN1 RELB TSPO MNDA SUMO3 CIZ1 MEA1 DCTN2 ARHGDIA NRP2 NDUFB5 SF3A1 WAPL MGST2 GNPAT UBE2G2 COX5A DUSP5 LAPTM5 RTCB CD33 TMEM147 YY1 GOT2 SYK RPS20 ITGAM GAA EIF4A3 GDE1 HDAC3 MDH1 USP4 UGCG MAPKAP1 SLC61A1 ARHGEF6 RB1 PPP2R5C ESYT1 PTTG1IP SIGLEC7 FLOT2 TGFBR2 DDB2 MBD4 H2AZ1 GNB2 CHTOP DENND5A QPCT SRGN ESD SLC2A3 SPP1 GALNT2 CHMP2A CHP1 GMFG DEDD IMPDH2 COPA CCT4 BID RXRA RAB2A TRIB1 ADM FAF2 PXDC1 IARS2 SFXN3 AOAH RGS10 RNF114 SLC25A11 SERPINB6 LBR

Column: pntd.0011892.s002.xlsx-Table_F-Table_F_List_of_transcription_factor_differentially_regulated_in_this_study
Genes (34): CEBPG NR4A3 TGIF1 TCF12 ATF3 BHLHE40 CTCF ADNP CREBL2 RELB STAT4 PHF21A JUN FLI1 RUNX3 ZNF384 DRAP1 IRF1 MBD4 RXRA ZNF217 NR1H3 DNMT1 CEBPB ZEB2 NFIC CREB3L2 ETS2 YY1 ID1 IRF5 STAT6 ATF6 DR1

Column: pntd.0011892.s002.xlsx-Table_H-Table_H_List_of_hub_genes_in_modules
Genes (71): COMT SLC61A1 TM9SF4 UPP1 SLC35B1 DRAP1 STARD3 PHF21A ARF5 RGS19 AKT1 RPS11 MAPKAPK3 OPTN RAB14 DICER1 TADA3 MARCKSL1 GTF2A2 CHMP2A GNAI2 USP12 NFKBIA LAMP1 PRKCD BIRC3 TACC1 TFRC RTCB SARS1 ID1 LDHA SEC62 COX7A2L CFL1 PFKL TRIB1 SDHB GOT2 SLCO2B1 STX11 DNPEP IDH3G RPL11 AP2M1 BSG ILK PFKFB3 CREB3L2 PPP1R7 TMEM59 ETS2 RELB LIPA PEPD P2RX7 MINK1 NRP2 RUNX3 EIF3M LARP1 PSMD7 RHOQ CLPTM1 SOD1 IRF1 EIF3H TUFM SNX1 ATF3 DIAPH1

Column: pntd.0011892.s002.xlsx-Table_J-Table_J_The_most_important_feature_genes_selected_by_different_attribute_weighting_algorithms
Genes (72): IL1RN CXCL8 GRHPR CEBPB DUSP5 TRAF1 CD151 ATF3 ACP5 IQGAP2 BLVRB LASP1 LMO2 PRCP PTGER2 UGCG USP4 CALU CSF1R RNASE6 PLAUR AOAH SHMT2 TBXAS1 CD44 MARCKSL1 MBNL1 AP2S1 GSN TAOK3 TMT1A P2RX4 ADM CSK IRF1 JUN MKRN1 CD83 G0S2 NDUFS8 PFKFB3 ACBD3 BHLHE40 USP12 STX11 SH3GLB1 TNPO1 CLIP1 IFIT3 RRAGD NCKAP1L SERPINB6 ACSL1 UBE2E1 SGTA ESYT1 GMFG CLEC10A TNFAIP6 CD40 EPS15 YWHAQ PTPN12 ATP6V1A CNOT2 LITAF GBP2 ADCY7 RHOA SH3BP5 SEC14L1 P2RX7

Column: pntd.0011892.s002.xlsx-Table_L-Table_L_list_of_the_common_genes_identified_from_the_meta-analysis_and_feature_selection_models
Genes (55): AP2S1 PFKFB3 EPS15 SERPINB6 SH3BP5 ADCY7 BLVRB SHMT2 P2RX7 IL1RN USP12 GRHPR USP4 RNASE6 GMFG STX11 BHLHE40 AOAH CLEC10A ADM MKRN1 PRCP ESYT1 SGTA LMO2 TNFAIP6 ATP6V1A CSK GSN TBXAS1 NCKAP1L DUSP5 G0S2 TRAF1 CNOT2 SEC14L1 LITAF YWHAQ JUN PLAUR CD83 CD151 IFIT3 MARCKSL1 ID1 ATF3 TMT1A IQGAP2 CEBPB CXCL8 P2RX4 MBNL1 NDUFS8 UGCG IRF1

Column: pntd.0011892.s002.xlsx-Table_L-Unnamed_1
Genes (54): SGTA ESYT1 LMO2 IFIT3 PRCP IL1RN TRAF1 LITAF EPS15 AP2S1 STX11 UGCG TBXAS1 TNFAIP6 CD151 P2RX7 CLEC10A GMFG AOAH MBNL1 YWHAQ NDUFS8 SERPINB6 ATP6V1A CXCL8 ATF3 PFKFB3 SEC14L1 MKRN1 GSN CEBPB G0S2 TMT1A NCKAP1L CNOT2 BLVRB P2RX4 JUN SH3BP5 DUSP5 ADM IRF1 CSK GRHPR ADCY7 SHMT2 CD83 IQGAP2 RNASE6 MARCKSL1 BHLHE40 PLAUR USP4 USP12
